Paper: PMC9494812 (part 5 of 7)
Source: Rummagene, which extracts columns of genes from supplementary tables. Genes are given as human symbols even where the study used another organism, and not in the table's order.

Column: 40478_2022_1414_MOESM10_ESM.xlsx-MaxQuant_Filtered_Confirm-SOMA_CTRL_PROTEINS; 40478_2022_1414_MOESM10_ESM.xlsx-Neuronal_Protein_List_Confirm-Neuronal_Control
Genes (1605): AARS1 AASDHPPT ABAT ABCD3 ABCE1 ABCF1 ABHD10 ABHD12 ABI1 ABI2 ACAA1 ACAA2 ACACA ACADSB ACADVL ACAT1 ACAT2 ACBD5 ACLY ACO1 ACO2 ACOT7 ACOT9 ACOX1 ACP1 ACP2 ACTA1 ACTB ACTG1 ACTN1 ACTN4 ACTR1A ACTR1B ACTR2 ACTR3 ACYP1 ACYP2 ADAR ADD1 ADD2 ADD3 ADGRG1 ADGRL3 ADH5 ADK ADPRS ADSL ADSS2 AFDN AGK AGL AGPS AGRN AHCY AHCYL1 AHCYL2 AHNAK AHSA1 AIDA AIFM1 AIMP1 AK1 AK2 AK3 AK4 AKAP12 AKR1A1 AKR1B1 AKR7A2 ALCAM ALDH18A1 ALDH1B1 ALDH2 ALDH3A2 ALDH4A1 ALDH5A1 ALDH6A1 ALDH7A1 ALDH9A1 ALDOA ALDOC AMPH ANK2 ANK3 ANKFY1 ANP32A ANP32B ANXA1 ANXA5 ANXA6 ANXA7 AP1B1 AP1G1 AP1M1 AP2A1 AP2A2 AP2B1 AP2M1 AP3D1 AP3M1 APEH APEX1 API5 APMAP APP ARCN1 ARF3 ARF4 ARF5 ARHGAP1 ARHGAP35 ARHGDIA ARL1 ARL3 ARL6IP1 ARL6IP5 ARL8A ARL8B ARPC1A ARPC2 ARPC3 ARPC4 ARVCF ASAH1 ASNS ASPH ATAT1 ATG3 ATG4B ATL1 ATP1A1 ATP1A2 ATP1A3 ATP1B1 ATP1B2 ATP1B3 ATP2A2 ATP2B1 ATP2B4 ATP5F1A ATP5F1B ATP5F1C ATP5F1D ATP5MF ATP5MG ATP5PB ATP5PD ATP5PO ATP6V0A1 ATP6V0D1 ATP6V1A ATP6V1B2 ATP6V1C1 ATP6V1D ATP6V1E1 ATP6V1G2 ATP6V1H ATXN10 ATXN2L BAG6 BAIAP2 BANF1 BASP1 BAX BCAP31 BCAT1 BCLAF1 BDH2 BKGD BLMH BLVRA BLVRB BOLA2 BPNT1 BSG BTF3 BTF3L4 BUB3 BZW1 BZW2 C18orf32 C1QBP CA14 CA2 CAB39 CACNA2D1 CACYBP CADM2 CALB2 CALD1 CALM3 CALR CALU CAMK2B CAMK2D CAMK2G CAND1 CANX CAP1 CAP2 CAPN1 CAPN2 CAPNS1 CAPRIN1 CAPZA1 CAPZA2 CAPZB CARHSP1 CARS1 CASK CBL CBX1 CBX3 CCAR2 CCDC22 CCDC6 CCT2 CCT3 CCT4 CCT5 CCT6A CCT7 CCT8 CD151 CD200 CD47 CD99 CDC37 CDC42 CDC42EP4 CDC5L CDH2 CDK5 CDK5RAP3 CDS2 CDV3 CEP170 CFL1 CFL2 CHCHD3 CHID1 CHMP4B CHMP5 CHMP6 CHORDC1 CHP1 CIRBP CISD1 CISD2 CKAP4 CKAP5 CKB CKMT1A CLASP1 CLASP2 CLCN6 CLIC1 CLIC4 CLIP2 CLTA CLTC CLU CMAS CMBL CMPK1 CNDP2 CNN3 CNOT1 CNP CNPY2 CNPY3 CNRIP1 CNTN1 COASY COL6A1 COPA COPB1 COPB2 COPG1 COPG2 COPS2 COPS3 COPS4 COPS5 COPS6 COPS8 COPZ1 CORO1A CORO1B CORO1C COTL1 COX4I1 COX6C COX7A2 CPE CPNE1 CPNE2 CPNE3 CPSF6 CPT2 CRABP1 CRABP2 CRACD CRAT CRB2 CRIP2 CRK CRKL CRMP1 CRYL1 CRYZ CS CSDE1 CSE1L CSNK2A1 CSRP2 CSTB CTBP1 CTBP2 CTH CTNNA1 CTNNA2 CTNNB1 CTNND1 CTNND2 CTPS1 CTPS2 CTSA CTSB CTSD CTTN CUL3 CUL4B CUL5 CXADR CXCR4 CYB5B CYB5R3 CYC1 CYFIP1 CYFIP2 CYRIB CZIB DAD1 DAG1 DARS1 DBN1 DBNL DCAF7 DCAKD DCC DCLK1 DCLK2 DCTN1 DCTN2 DCTN3 DCTN4 DCTN5 DCTPP1 DCX DDAH1 DDAH2 DDB1 DDOST DDR1 DDT DDX1 DDX17 DDX19A DDX39B DDX3X DDX46 DDX5 DDX6 DECR1 DENR DFFA DHCR24 DHCR7 DHRS7 DHX15 DHX9 DIABLO DIAPH1 DIP2B DLAT DLD DLGAP4 DLST DNAJA1 DNAJA2 DNAJB1 DNAJB11 DNAJB2 DNAJC11 DNAJC5 DNM1 DNM1L DNM2 DPP3 DPYSL2 DPYSL3 DPYSL4 DPYSL5 DSTN DTD1 DUT DYNC1H1 DYNC1I2 DYNC1LI1 DYNC1LI2 DYNLL1 DYNLRB1 ECH1 ECHS1 ECI1 ECI2 EDC4 EDF1 EEA1 EEF1A1 EEF1A2 EEF1B2 EEF1D EEF1G EEF2 EFHD2 EFTUD2 EHD1 EIF1 EIF1AX EIF1B EIF2A EIF2S1 EIF2S2 EIF2S3 EIF3A EIF3B EIF3C EIF3D EIF3E EIF3F EIF3G EIF3I EIF3J EIF3K EIF3L EIF3M EIF4A1 EIF4A2 EIF4A3 EIF4B EIF4G1 EIF4G2 EIF4H EIF5 EIF5A EIF5B ELAVL1 ELAVL2 ELAVL3 ELOB ELOC EMC1 EMD EML4 ENAH ENO1 ENO2 ENOPH1 ENY2 EPB41 EPB41L1 EPB41L2 EPHB2 EPHX1 EPHX2 EPM2AIP1 EPN1 EPN2 EPRS1 EPS15 EPS15L1 ERAP1 ERC1 ERGIC1 ERH ERLIN1 ERLIN2 ERO1A ERP29 ERP44 ESD ESYT1 ETF1 ETFA ETFB EWSR1 EXOC4 EXOC5 EZR FABP3 FABP5 FABP7 FAF2 FAHD2A FAM162A FARP1 FARSA FARSB FASN FDFT1 FDPS FDXR FERMT2 FGFBP3 FH FHL1 FIS1 FKBP10 FKBP1A FKBP2 FKBP3 FKBP4 FLNA FLNB FLNC FLOT1 FLOT2 FN3K FNBP1L FSCN1 FSD1 FTH1 FTL FUBP1 FUBP3 FUS FXR1 G3BP1 G3BP2 G6PD GAA GABARAPL2 GALK1 GANAB GAP43 GAPDH GARS1 GART GATD1 GATD3 GBA1 GDAP1 GDI1 GDI2 GDPD1 GET3 GFPT1 GGCT GGH GLB1 GLDC GLG1 GLIPR2 GLO1 GLOD4 GLRX3 GLUD1 GMFB GMPPB GMPS GNA11 GNA13 GNAI1 GNAI2 GNAI3 GNAO1 GNAQ GNAS GNAZ GNB1 GNB2 GNB4 GNG12 GNG2 GNL1 GNS GORASP2 GOT1 GOT2 GPC2 GPC4 GPHN GPI GPM6A GPS1 GPX1 GPX4 GRB2 GRHPR GSDME GSK3A GSK3B GSPT1 GSR GSS GSTM2 GSTM3 GSTO1 GSTP1 GTF2I GTPBP1 GUK1 GYG1 H1-0 H1-10 H1-2 H1-3 H1-4 H1-5 H2AC18 H2AC25 H2AX H2AZ2 H2BC13 H2BC3 H3C1 H4C1 HACD3 HADH HADHA HADHB HAGH HARS1 HCFC1 HDAC2 HDGF HDGFL3 HDLBP HEBP1 HEBP2 HEXA HEXB HIBADH HIBCH HINT1 HINT3 HK1 HM13 HMGB1 HMGB2 HMGB3 HMGCS1 HNRNPA0 HNRNPA1 HNRNPA2B1 HNRNPA3 HNRNPAB HNRNPC HNRNPD HNRNPDL HNRNPF HNRNPH1 HNRNPH3 HNRNPK HNRNPL HNRNPM HNRNPR HNRNPU HNRNPUL2 HP1BP3 HPCAL1 HPRT1 HRAS HSD17B10 HSD17B12 HSD17B4 HSDL1 HSDL2 HSP90AA1 HSP90AB1 HSP90B1 HSPA1A HSPA4 HSPA4L HSPA5 HSPA6 HSPA8 HSPA9 HSPB1 HSPD1 HSPE1 HSPE1-MOB4 HSPH1 HTRA1 HUWE1 HYOU1 IARS1 IARS2 IDH1 IDH2 IFT27 IGF2BP1 IGF2BP2 IGF2BP3 IGF2R IGSF3 ILF2 ILF3 IMMT IMPA1 IMPDH2 INA IPO5 IPO7 IPO9 IQGAP1 IQGAP2 IRGQ ISOC1 IST1 ISYNA1 ITGAV ITGB8 KARS1 KBTBD11 KHDRBS1 KHDRBS2 KHSRP KIF1A KIF21A KIF21B KIF2A KIF5A KIF5B KIF5C KLC1 KLC2 KLC4 KPNA3 KPNA4 KPNA6 KPNB1 KRAS KTN1 KYAT3 L1CAM LAMP1 LAMP2 LAMTOR1 LAMTOR3 LANCL1 LANCL2 LAP3 LARS1 LASP1 LDAH LDHA LDHB LEMD2 LETM1 LGALS3BP LIMA1 LIMCH1 LIN7A LLGL1 LMAN1 LMAN2 LMNB1 LMNB2 LNPK LONP1 LRP1 LRP2 LRPAP1 LRPPRC LRRC40 LRRC47 LRRC4B LRRC57 LRRC59 LSAMP LSM14A LSM3 LSM6 LSM8 LSS LTA4H LYPLAL1 LZTFL1 MACF1 MACROH2A1 MAGED2 MAN2B1 MANF MAP1A MAP1B MAP1LC3B MAP1S MAP2 MAP2K1 MAP2K2 MAP2K6 MAP4 MAP6 MAP7D1 MAPK1 MAPK10 MAPK3 MAPK8IP3 MAPRE1 MAPRE3 MAPT MARCKS MARCKSL1 MARS1 MAT2A MATR3 MBOAT7 MDH1 MDH2 ME2 MESD MGST3 MID1 MIF MLEC MMUT MOB1B MOCS2 MOGS MPZL1 MRC2 MRPL49 MSI1 MSMO1 MSN MT-CO2 MTAP MTCL3 MTHFD1 MTMR1 MTPN MTTP MVD MXRA7 MYDGF MYEF2 MYG1 MYH10 MYH9 MYL12B MYL6 MYL6B MYO5A MYO6 NACA NADK2 NAE1 NAGA NAGK NAGLU NANS NAP1L1 NAP1L4 NAPA NAPB NAPG NARS1 NAXD NAXE NCALD NCAM1 NCAM2 NCDN NCKAP1 NCSTN NDUFA8 NDUFB10 NDUFS1 NDUFS3 NDUFV1 NDUFV2 NEBL NEDD4L NEFL NEFM NEGR1 NEO1 NES NF1 NFASC NIPSNAP1 NIPSNAP2 NIPSNAP3A NIT2 NLGN2 NLN NME1 NME2 NMT1 NNT NONO NOVA1 NOVA2 NPEPPS NPM1 NRBP1 NRCAM NRP1 NSDHL NSF NSFL1C NSUN2 NT5C2 NTRK2 NUCB1 NUCLEOLIN NUDC NUDT11 NUDT16L1 NUDT21 NUDT3 NUDT4 NUDT5 NUMA1 NUTF2 NXN OAT OCIAD1 OGA OLA1 OPA1 OSBP OSBPL8 OTUB1 OXCT1 OXSR1 P4HA1 P4HB PA2G4 PABPC1 PABPC4 PABPN1 PACS1 PAFAH1B1 PAFAH1B2 PAFAH1B3 PAICS PAIP1 PAK1 PAK2 PALLD PALM PANK4 PARK7 PARP1 PC PCBP1 PCBP2 PCCB PCDH9 PCMT1 PCNP PCYOX1 PDAP1 PDCD5 PDCD6 PDCD6IP PDHA1 PDHB PDIA3 PDIA4 PDIA5 PDIA6 PDLIM5 PDS5B PDXP PEA15 PEBP1 PEPD PFDN5 PFDN6 PFKL PFKM PFKP PFN1 PFN2 PGAM1 PGD PGK1 PGLS PGM1 PGM2L1 PGM3 PGRMC1 PGRMC2 PHB1 PHB2 PHGDH PHPT1 PHYHIPL PI15 PICALM PIP4K2B PIPOX PITPNA PITPNB PKM PLAA PLCB1 PLCG1 PLEC PLIN3 PLPBP PLPP3 PLS3 PLXNA1 PLXNB2 PMVK PNP PODXL PON2 POR POTEE PPA1 PPA2 PPAT PPIA PPIB PPM1B PPM1E PPME1 PPP1CA PPP1CB PPP1CC PPP1R14B PPP1R21 PPP1R7 PPP2CA PPP2R1A PPP2R2A PPP2R5B PPP2R5C PPP2R5D PPP2R5E PPP3CA PPP5C PPT1 PRAF2 PRCP PRDX1 PRDX2 PRDX3 PRDX4 PRDX5 PRDX6 PREP PRKACA PRKACB PRKAG1 PRKAR2A PRKAR2B PRKCSH PRKDC PRKRA PRMT5 PRPSAP1 PRR36 PRRT2 PRXL2A PSAP PSAT1 PSIP1 PSMA1 PSMA2 PSMA3 PSMA4 PSMA5 PSMA6 PSMA7 PSMB1 PSMB2 PSMB3 PSMB4 PSMB5 PSMB6 PSMB7 PSMC1 PSMC2 PSMC3 PSMC4 PSMC5 PSMC6 PSMD1 PSMD10 PSMD11 PSMD12 PSMD13 PSMD14 PSMD2 PSMD3 PSMD4 PSMD6 PSMD7 PSMD8 PSME1 PSME2 PSPC1 PSPH PTBP1 PTBP2 PTGES3 PTMA PTPA PTPN11 PTPN23 PTPRF PTPRS PTPRZ1 PTRHD1 PUDP PUF60 PURA PYGB PYGL QARS1 QDPR QKI QPRT RAB10 RAB11B RAB13 RAB14 RAB18 RAB1A RAB1B RAB21 RAB22A RAB2A RAB2B RAB31 RAB35 RAB3A RAB3C RAB3GAP2 RAB5A RAB5B RAB5C RAB6A RAB6B RAB7A RAB8A RAB8B RABGAP1 RABGGTA RAC1 RAC3 RACK1 RAD23A RAD23B RALA RALY RAN RANBP1 RANBP2 RANBP3 RANGAP1 RAP1A RAP1B RAP1GDS1 RAP2A RARS1 RBBP4 RBM14 RBM39 RBM4 RBMX RCN1 RCN2 RDH11 RDX REEP5 RELA RFTN1 RHEB RHOA RHOB RHOC RHOT1 RIDA RMDN3 RNH1 RNPEP RO60 RPA1 RPA3 RPL10 RPL10A RPL11 RPL12 RPL13 RPL13A RPL14 RPL15 RPL17 RPL18 RPL18A RPL19 RPL23 RPL23A RPL24 RPL26 RPL27 RPL27A RPL3 RPL30 RPL31 RPL34 RPL35A RPL36 RPL38 RPL4 RPL5 RPL6 RPL7 RPL7A RPL8 RPLP0 RPLP2 RPN1 RPN2 RPS10 RPS11 RPS12 RPS13 RPS14 RPS15A RPS16 RPS18 RPS19 RPS2 RPS20 RPS21 RPS23 RPS25 RPS26 RPS27 RPS27L RPS28 RPS3 RPS3A RPS4X RPS5 RPS6 RPS7 RPS8 RPS9 RPSA RRAGB RRAGC RTCB RTN1 RTN3 RTN4 RTRAF RUFY3 RUVBL1 RUVBL2 S100A13 SACM1L SAE1 SAFB SAR1A SARM1 SARNP SARS1 SBDS SCAMP1 SCAMP3 SCARB2 SCCPDH SCFD1 SCP2 SCRIB SCRN1 SDCBP SEC22B SEC23A SEC24C SEC31A SEC61A1 SEC62 SEC63 SELENBP1 SEPTIN11 SEPTIN2 SEPTIN3 SEPTIN5 SEPTIN6 SEPTIN7 SEPTIN9 SERBP1 SERPINB6 SERPINH1 SET SF1 SF3A1 SF3B1 SF3B2 SF3B3 SFN SFPQ SFXN1 SFXN3 SGPL1 SGTA SGTB SH3BGRL SH3BGRL3 SH3GL1 SH3GLB1 SH3GLB2 SH3PXD2B SHMT2 SHTN1 SIRT2 SKIC3 SKP1 SLAIN2 SLC16A1 SLC1A3 SLC1A4 SLC25A1 SLC25A11 SLC25A12 SLC25A13 SLC25A24 SLC25A3 SLC25A4 SLC25A5 SLC25A6 SLC2A1 SLC3A2 SLC44A2 SMARCC2 SMOC1 SMS SNCA SNCB SND1 SNRNP200 SNRNP70 SNRPB SNRPD2 SNRPD3 SNRPE SNRPG SNU13 SNX1 SNX12 SNX18 SNX2 SNX3 SNX4 SOD1 SOD2 SORBS1 SORD SORT1 SPAG9 SPARC SPART SPTAN1 SPTBN1 SPTBN2 SQSTM1 SRC SRGAP1 SRGAP3 SRI SRM SRP14 SRP54 SRP68 SRP72 SRP9 SRR SRRT SRSF1 SRSF2 SRSF3 SRSF7 SSB SSBP1 SSR1 ST13 STAM STAM2 STAMBP STAT1 STAT3 STAU1 STAU2 STIP1 STK26 STK39 STMN1 STMN2 STOML2 STRAP STT3A STX12 STX1B STX7 STXBP1 STXBP3 SUB1 SUCLA2 SUCLG1 SUCLG2 SUGP2 SUGT1 SUPT16H SV2A SYN1 SYNCRIP SYNJ1 SYNM SYT1 TAGLN2 TAGLN3 TALDO1 TARDBP TARS1 TBC1D17 TBCA TBCB TBCD TCEA1 TCP1 TECR TENM2 TERF2IP TFAM TFCP2 TFG TFRC THOP1 THRAP3 TICAM2 TIMM44 TIMM50 TIPRL TKT TLN1 TLN2 TMED1 TMED10 TMED2 TMED5 TMEM33 TMEM43 TMEM65 TMOD2 TMPO TMSB10 TMT1A TMX1 TNIK TNPO1 TNPO2 TOLLIP TOMM22 TOMM40 TOMM70 TOP2B TP53BP1 TP53I3 TPD52L2 TPI1 TPM1 TPM3 TPM4 TPP1 TPPP TPR TPT1 TRAP1 TRIM2 TRIM25 TRIM28 TRIO TRMT112 TSC22D1 TSG101 TSLIG3B TSN TTC9C TTLL12 TTYH1 TUBA1A TUBA1B TUBA1C TUBA4A TUBAL3 TUBB TUBB2A TUBB2B TUBB3 TUBB4A TUBB4B TUBB6 TUBG1 TUBGCP3 TUFM TWF1 TXN TXNL1 TXNRD1 U2AF1 U2AF2 UBA1 UBA2 UBA52 UBA6 UBAP2L UBE2K UBE2L3 UBE2M UBE2N UBE2O UBE2V1 UBE2V2 UBQLN1 UBQLN2 UBQLN4 UBR4 UCHL1 UCHL5 UFD1 UFM1 UGGT1 UGP2 UPF1 UQCRB UQCRC1 UQCRC2 UQCRFS1 UQCRQ USO1 USP11 USP14 USP47 USP5 USP9X VAC14 VAMP2 VAPA VAPB VARS1 VAT1 VAT1L VBP1 VCL VCP VDAC1 VDAC2 VDAC3 VIM VPS18 VPS26B VPS35 VPS45 VPS4A VPS4B VTA1 WARS1 WDR1 WDR44 WDR47 WLS XPNPEP1 XPO1 XPO7 XPOT XRCC5 XRCC6 YARS1 YBX1 YES1 YKT6 YTHDF3 YWHAB YWHAE YWHAG YWHAH YWHAQ YWHAZ ZC2HC1A ZMPSTE24 ZNF207 ZNF512 ZYX

Column: 40478_2022_1414_MOESM10_ESM.xlsx-MaxQuant_Filtered_Confirm-SOMA_INJ_PROTEINS; 40478_2022_1414_MOESM10_ESM.xlsx-Neuronal_Protein_List_Confirm-Neuronal_Injury
Genes (1439): AARS1 AASDHPPT ABAT ABCE1 ABHD10 ABHD12 ABI1 ABI2 ACAA1 ACAA2 ACACA ACADVL ACAT1 ACAT2 ACBD5 ACLY ACO1 ACO2 ACOT7 ACOT9 ACOX1 ACP1 ACP2 ACTA1 ACTB ACTG1 ACTN1 ACTN4 ACTR1A ACTR1B ACTR2 ACTR3 ACYP1 ACYP2 ADAR ADD1 ADD2 ADD3 ADGRG1 ADGRL3 ADH5 ADK ADPRS ADSL AFDN AFG3L2 AGAP3 AGL AHCY AHCYL1 AHCYL2 AHNAK AHSA1 AIFM1 AIMP1 AK1 AK2 AKAP12 AKR1A1 AKR1B1 AKR1C1 AKR7A2 ALCAM ALDH1B1 ALDH2 ALDH3A2 ALDH5A1 ALDH6A1 ALDH7A1 ALDH9A1 ALDOA ALDOC AMPH ANK2 ANK3 ANKFY1 ANKMY2 ANP32A ANP32B ANXA1 ANXA5 ANXA6 ANXA7 AP1B1 AP1G1 AP1M1 AP2A1 AP2A2 AP2B1 AP2M1 AP2S1 AP3D1 APEH APEX1 APMAP APP ARCN1 ARF3 ARF4 ARF5 ARHGAP1 ARHGAP35 ARHGDIA ARL3 ARL6IP1 ARL6IP5 ARL8A ARL8B ARPC1A ARPC2 ARPC3 ARPC4 ARVCF ASAH1 ASPH ATAT1 ATG3 ATL1 ATP1A1 ATP1A2 ATP1A3 ATP1B1 ATP1B3 ATP2A2 ATP2B1 ATP2B4 ATP5F1A ATP5F1B ATP5F1C ATP5F1D ATP5MF ATP5MG ATP5PB ATP5PD ATP5PO ATP6V0A1 ATP6V1A ATP6V1B2 ATP6V1C1 ATP6V1E1 ATP6V1G1 ATP6V1G2 ATP6V1H ATXN10 BAG6 BAIAP2 BASP1 BAX BCAP31 BDH2 BIN1 BKGD BLVRA BLVRB BSG BTF3L4 BUB3 BZW1 BZW2 C1QBP CA14 CA2 CAB39 CACNA2D1 CACYBP CADM2 CADPS CALB2 CALD1 CALM3 CALR CALU CAMK2B CAMK2D CAMK2G CAND1 CANX CAP1 CAP2 CAPN1 CAPN2 CAPNS1 CAPRIN1 CAPZA1 CAPZA2 CAPZB CARHSP1 CARS1 CASK CBL CBX3 CCAR2 CCDC124 CCT2 CCT3 CCT4 CCT5 CCT6A CCT7 CCT8 CD200 CD47 CDC37 CDC42 CDC42EP4 CDH2 CDK5 CDS2 CEP170 CFL1 CFL2 CHCHD3 CHMP4B CHP1 CIRBP CISD2 CKAP4 CKAP5 CKB CKMT1A CLASP1 CLASP2 CLCN6 CLIC1 CLIP2 CLTA CLTC CLU CMAS CMBL CMPK1 CNDP2 CNN3 CNP CNPY2 CNTN1 COPA COPB1 COPB2 COPG2 COPS2 COPS3 COPS4 COPS6 COPS8 CORO1A CORO1B CORO1C CORO2B CORO7 COTL1 COX4I1 COX6C COX7A2 COXFA4 CPE CPNE1 CPNE2 CPNE3 CPSF7 CPT2 CRABP1 CRABP2 CRACD CRAT CRIP2 CRK CRKL CRMP1 CRYL1 CRYZ CRYZL1 CS CSDE1 CSE1L CSNK2A1 CSRP2 CSTB CTBP1 CTBP2 CTNNA1 CTNNA2 CTNNB1 CTNND1 CTNND2 CTPS1 CTPS2 CTSB CTSD CTTN CUL3 CUL4B CXADR CYB5A CYB5B CYB5R3 CYC1 CYFIP1 CYFIP2 CYRIB CZIB DAD1 DAG1 DARS1 DBN1 DBNL DCLK1 DCLK2 DCTN1 DCTN2 DCTN3 DCTN4 DCX DDAH1 DDAH2 DDB1 DDOST DDT DDX1 DDX17 DDX19A DDX39B DDX3X DDX5 DDX6 DECR1 DEK DFFA DHCR24 DHCR7 DHRS7 DHX15 DHX9 DIP2B DLAT DLD DLST DNAJA1 DNAJA2 DNAJB1 DNAJB11 DNAJC5 DNM1 DNM1L DNM2 DNM3 DPP3 DPYSL2 DPYSL3 DPYSL4 DPYSL5 DRG1 DSTN DTD1 DYNC1H1 DYNC1I2 DYNC1LI1 DYNC1LI2 DYNLRB1 ECH1 ECHS1 ECI1 ECI2 EEA1 EEF1A1 EEF1A2 EEF1B2 EEF1D EEF1E1 EEF1G EEF2 EFHD2 EFTUD2 EHD1 EIF1 EIF1AX EIF1B EIF2S1 EIF2S2 EIF2S3 EIF3A EIF3B EIF3C EIF3D EIF3E EIF3F EIF3G EIF3I EIF3J EIF3K EIF3L EIF4A1 EIF4A2 EIF4A3 EIF4B EIF4G1 EIF4G2 EIF4H EIF5 EIF5A EIF5B ELAVL1 ELAVL2 ELAVL3 ELOB ELOC EMC1 EMD EML4 ENAH ENO1 ENO2 ENOPH1 EPB41L1 EPB41L2 EPHB2 EPHX1 EPN1 EPRS1 EPS15 EPS15L1 ERAP1 ERC1 ERGIC1 ERH ERLIN1 ERLIN2 ERO1A ERP29 ERP44 ESD ETF1 ETFA ETFB EWSR1 EXOC4 EZR FABP5 FABP7 FARSA FARSB FASN FDFT1 FDPS FERMT2 FH FHL1 FKBP2 FKBP3 FKBP4 FLNA FLNB FLNC FLOT1 FLOT2 FSCN1 FSD1 FTH1 FTL FUBP1 FUBP3 FUS FXR1 G6PD GAA GABARAPL2 GALK1 GANAB GAP43 GAPDH GARS1 GART GATD3 GDAP1 GDI1 GDI2 GDPD1 GET3 GFPT1 GGCT GGH GLB1 GLG1 GLIPR2 GLOD4 GLRX3 GLUD1 GMFB GMPPB GMPS GNA11 GNA13 GNAI1 GNAI2 GNAI3 GNAO1 GNAQ GNAS GNAZ GNB1 GNB2 GNB4 GNG12 GNG2 GNL1 GNS GOT1 GOT2 GPC4 GPHN GPI GPM6A GPM6B GPS1 GPX1 GRB2 GRHPR GSDME GSK3A GSK3B GSR GSS GSTM2 GSTM3 GSTO1 GSTP1 GTF2I GTPBP1 GUK1 GYG1 H1-0 H1-10 H1-2 H1-3 H1-4 H1-5 H2AC18 H2AC25 H2AX H2AZ2 H2BC13 H2BC3 H3C1 H4C1 HACD3 HADH HADHA HADHB HAGH HARS1 HDAC2 HDGF HDGFL3 HDHD2 HDLBP HEBP2 HEXA HEXB HIBADH HIBCH HINT1 HINT3 HK1 HMGB1 HMGB2 HMGB3 HMGCS1 HNRNPA0 HNRNPA1 HNRNPA2B1 HNRNPA3 HNRNPAB HNRNPC HNRNPD HNRNPDL HNRNPF HNRNPH1 HNRNPH3 HNRNPK HNRNPL HNRNPM HNRNPR HNRNPU HNRNPUL2 HP1BP3 HPCAL1 HPRT1 HSD17B10 HSD17B12 HSD17B4 HSDL1 HSDL2 HSP90AA1 HSP90AB1 HSP90B1 HSPA1A HSPA4 HSPA4L HSPA5 HSPA6 HSPA8 HSPA9 HSPB1 HSPD1 HSPE1 HSPE1-MOB4 HSPH1 HTRA1 HUWE1 HYOU1 IARS1 IARS2 IDH1 IDH2 IDH3A IFT27 IGF2BP1 IGF2BP2 IGF2BP3 IGF2R IGSF3 ILF2 ILF3 IMMT IMPA1 IMPDH2 INA IPO5 IPO7 IPO9 IQGAP1 IQGAP2 IRGQ ISOC1 IST1 ISYNA1 ITGAV ITGB8 JPT2 KARS1 KBTBD11 KHDRBS1 KHDRBS2 KHSRP KIF1A KIF21A KIF2A KIF5A KIF5B KIF5C KLC1 KLC2 KLC4 KPNA1 KPNA3 KPNA4 KPNA6 KPNB1 KRAS KTN1 KYAT3 L1CAM LAMP1 LAMP2 LAMTOR1 LAMTOR3 LANCL1 LANCL2 LARS1 LASP1 LDAH LDHA LDHB LEMD2 LETM1 LGALS3BP LIMA1 LIMCH1 LLGL1 LMAN1 LMNB1 LMNB2 LNPK LONP1 LRP1 LRPAP1 LRPPRC LRRC40 LRRC47 LRRC57 LRRC59 LSAMP LSS LTA4H LZIC LZTFL1 MACF1 MACROH2A1 MAGED2 MAN2B1 MANF MAP1A MAP1B MAP1LC3B MAP1S MAP2 MAP2K1 MAP2K2 MAP2K6 MAP4 MAP6 MAP7D1 MAPK1 MAPK10 MAPK3 MAPRE1 MAPRE3 MAPT MARCKS MARCKSL1 MARK3 MARS1 MAT2A MATR3 MDH1 MDH2 ME2 MESD MGST1 MIF MLEC MMUT MOB1B MOGS MPZL1 MRC2 MSI2 MSN MTAP MTCH2 MTCL3 MTDH MTHFD1 MTPN MVD MXRA7 MYDGF MYEF2 MYH10 MYH9 MYL12B MYL6 MYL6B MYO5A MYO6 NACA NADK2 NAE1 NAGA NAGK NAP1L1 NAP1L4 NAPA NAPB NAPG NARS1 NAXD NAXE NBEA NCALD NCAM1 NCAM2 NCDN NCKAP1 NCSTN NDUFB10 NDUFS1 NEBL NEDD4L NEFL NEFM NEGR1 NEO1 NES NFASC NHERF1 NIPSNAP2 NIT2 NLGN2 NLGN4X NLN NME1 NME2 NMT1 NNT NONO NOVA1 NOVA2 NPEPPS NPM1 NRBP1 NRCAM NRP1 NSDHL NSF NSFL1C NT5C2 NTRK2 NUCB1 NUCLEOLIN NUDC NUDT11 NUDT16 NUDT21 NUDT3 NUDT4 NUDT5 NUMA1 NUP93 NUTF2 NXN OAT OGA OLA1 OPA1 OSBP OTUB1 OXCT1 OXSR1 P4HB PA2G4 PABPC1 PABPC4 PABPN1 PACS1 PAFAH1B1 PAFAH1B2 PAFAH1B3 PAICS PAIP1 PAK1 PAK2 PAK3 PALLD PALM PANK4 PARK7 PARP1 PBDC1 PC PCBP1 PCBP2 PCDH9 PCMT1 PCNP PCSK1N PCYOX1 PDAP1 PDCD5 PDCD6 PDCD6IP PDHA1 PDHB PDIA3 PDIA4 PDIA5 PDIA6 PDLIM5 PDXP PEA15 PEBP1 PEG10 PFDN5 PFDN6 PFKL PFKM PFKP PFN1 PFN2 PGAM1 PGD PGK1 PGLS PGM1 PGM2L1 PGM3 PGRMC1 PGRMC2 PHB1 PHB2 PHGDH PHPT1 PHYHIPL PI15 PICALM PIP4K2B PIPOX PITPNA PITPNB PKM PLAA PLCG1 PLEC PLIN3 PLPBP PLXNA1 PLXNA4 PLXNB2 PMVK PNP PODXL POR POTEE PPA1 PPA2 PPAT PPIA PPIB PPM1G PPP1CA PPP1CB PPP1CC PPP1R14B PPP1R7 PPP2CA PPP2R1A PPP2R2A PPP2R5B PPP2R5C PPP2R5D PPP2R5E PPP3CA PPP3CB PPP5C PPT1 PRCP PRDX1 PRDX2 PRDX3 PRDX4 PRDX5 PRDX6 PREP PRKACA PRKACB PRKAR2A PRKAR2B PRKCSH PRKDC PRKRA PRMT5 PRPF8 PRPSAP2 PRR36 PRRT2 PRXL2A PSAP PSAT1 PSIP1 PSMA1 PSMA2 PSMA3 PSMA4 PSMA5 PSMA6 PSMA7 PSMB1 PSMB2 PSMB3 PSMB5 PSMB6 PSMB7 PSMC1 PSMC2 PSMC3 PSMC4 PSMC5 PSMC6 PSMD1 PSMD11 PSMD12 PSMD13 PSMD14 PSMD2 PSMD3 PSMD4 PSMD6 PSMD8 PSME1 PSME2 PSPC1 PTBP1 PTGES3 PTMA PTMS PTPA PTPN11 PTPN23 PTPRS PTPRZ1 PTRHD1 PUF60 PYGB PYGL QARS1 QDPR QKI QPRT RAB10 RAB11B RAB13 RAB14 RAB18 RAB1A RAB1B RAB21 RAB22A RAB2A RAB2B RAB31 RAB3A RAB3C RAB3GAP2 RAB4B RAB5A RAB5B RAB5C RAB6A RAB6B RAB7A RAB8A RAB8B RAC1 RAC3 RACK1 RAD23A RAD23B RALA RALY RAN RANBP1 RANGAP1 RAP1A RAP1B RAP1GDS1 RAP2A RARS1 RBBP4 RBM39 RBM4 RBMX RCN1 RCN2 RDH11 RDX REEP5 RHEB RHOA RHOB RHOC RHOT1 RIDA RMDN3 RNH1 RNPEP RO60 RPL10 RPL10A RPL11 RPL12 RPL13 RPL13A RPL14 RPL15 RPL17 RPL18 RPL18A RPL19 RPL23 RPL23A RPL24 RPL26 RPL27 RPL27A RPL3 RPL30 RPL31 RPL32 RPL34 RPL35A RPL36 RPL38 RPL4 RPL5 RPL6 RPL7 RPL7A RPL8 RPLP0 RPLP2 RPN1 RPN2 RPS10 RPS11 RPS12 RPS13 RPS14 RPS15A RPS16 RPS18 RPS19 RPS2 RPS20 RPS21 RPS23 RPS25 RPS26 RPS27 RPS27L RPS28 RPS3 RPS3A RPS4X RPS6 RPS7 RPS8 RPS9 RPSA RRAGC RTCB RTN1 RTN3 RTN4 RTRAF RUFY3 RUVBL1 RUVBL2 S100A13 SACM1L SAE1 SAFB SAMM50 SAR1A SARM1 SARNP SARS1 SBDS SCAMP1 SCAMP3 SCARB2 SCCPDH SCFD1 SCP2 SCRN1 SDCBP SEC11A SEC22B SEC23A SEC24C SEC31A SEC61B SEC62 SELENBP1 SEPTIN11 SEPTIN2 SEPTIN3 SEPTIN5 SEPTIN6 SEPTIN7 SEPTIN9 SERBP1 SERPINB6 SERPINH1 SET SF3A1 SF3B1 SF3B3 SFN SFPQ SFXN1 SFXN3 SGPL1 SGTA SGTB SH3BGRL SH3BGRL3 SH3GLB1 SH3GLB2 SH3PXD2B SHMT2 SHTN1 SIRT2 SKP1 SLC16A1 SLC1A4 SLC1A5 SLC25A1 SLC25A11 SLC25A12 SLC25A13 SLC25A24 SLC25A3 SLC25A4 SLC25A5 SLC25A6 SLC3A2 SLC44A2 SMAD2 SMARCC2 SMOC1 SMS SNAP91 SNCA SNCB SND1 SNRNP200 SNRNP70 SNRPB SNRPD2 SNRPD3 SNRPE SNU13 SNX1 SNX12 SNX18 SNX2 SNX3 SNX4 SOD1 SOD2 SORD SORT1 SPARC SPART SPTAN1 SPTBN1 SPTBN2 SQLE SQSTM1 SRC SRGAP3 SRI SRM SRP14 SRP54 SRP68 SRP72 SRP9 SRR SRRT SRSF1 SRSF2 SRSF3 SRSF4 SRSF7 SSB SSBP1 ST13 STAM STAM2 STAMBP STAT1 STAT3 STIP1 STK26 STK39 STMN1 STMN2 STOML2 STRAP STT3A STX12 STX1B STX7 STXBP1 SUB1 SUCLA2 SUCLG1 SUCLG2 SUGP2 SUGT1 SUPT16H SV2A SYN1 SYNCRIP SYNM SYT1 TAB1 TAGLN2 TAGLN3 TALDO1 TARDBP TARS1 TBC1D17 TBCA TBCB TBCD TCP1 TECR TFG TFRC THRAP3 THYN1 TICAM2 TIMM44 TIPRL TKT TLN1 TM9SF3 TMED10 TMEM43 TMEM65 TMPO TMSB10 TMX1 TNIK TNPO1 TNPO2 TOMM22 TOMM70 TOP2B TP53BP1 TPD52L2 TPI1 TPM1 TPM3 TPM4 TPP1 TPPP TPR TPT1 TRAP1 TRAPPC3 TRIM2 TRIM25 TRIM28 TSG101 TSLIG3B TSN TTLL12 TTYH1 TUBA1A TUBA1B TUBA1C TUBA4A TUBAL3 TUBB TUBB2A TUBB2B TUBB3 TUBB4A TUBB4B TUBB6 TUBG1 TUFM TWF1 TXN TXNL1 TXNRD1 U2AF2 UBA1 UBA2 UBA52 UBA6 UBAP2L UBE2K UBE2L3 UBE2M UBE2N UBE2O UBE2V1 UBE2V2 UBQLN1 UBQLN2 UBQLN4 UBR4 UCHL1 UCHL5 UFM1 UGGT1 UGP2 UPF1 UQCRB UQCRC1 UQCRC2 USO1 USP14 USP47 USP5 USP9X VAC14 VAMP2 VANGL2 VAPA VAPB VARS1 VAT1 VAT1L VBP1 VCL VCP VDAC1 VDAC2 VDAC3 VIM VPS26A VPS26B VPS29 VPS35 VPS45 VPS4A VPS4B VTA1 WARS1 WASF1 WDR1 WDR44 WDR47 WDR77 WLS XPNPEP1 XPO1 XPO7 XRCC5 XRCC6 YARS1 YBX1 YKT6 YTHDF3 YWHAB YWHAE YWHAG YWHAH YWHAQ YWHAZ ZC2HC1A ZNF207 ZNF512 ZYX
